Paper: PMC7819609 (part 1 of 2)
Source: Rummagene, which extracts columns of genes from supplementary tables. Genes are given as human symbols even where the study used another organism, and not in the table's order.

Column: pgen.1009224.s005.xlsx-Table_4-Unnamed_1
Caption: tested showed evidence of MR at the multiple correction threshold of P<6x10-7 (S3 and **S4**)  Harmonised SNP effects, Wald ratio statistics and colocalization results for the genes detected in the main MR analysis.(XLSX)  Click here for additional data file
Genes (63): RERE, RHEBL1, TTC34, XRCC3, PPM1M, G2E3, CNNM2, CRHR1, PILRB, FURIN, FAM47E, CEACAM19, MED8, ZNF823, KCNQ5, STX4, NUP42, GPNMB, LRRK2, NMB, GATAD2A, SCFD1, CNTN4, CCDC6, HSD3B7, CYP17A1, FES, NAT8, VPS29, THOC7, SCARB2, SF3B1, ZNF646, AP4M1, FTCDNL1, PTPN1, TIE1, GRN, RAB29, MPV17L2, MMRN1, PVR, SLC30A7, CR1, OGFOD2, ACE, SUOX, IQCB1, PRSS36, SMDT1, TYW5, KAT8, ZC3H7B, TSPAN14, WBP2NL, PVRIG, IREB2, DGKQ, CLCN3, INO80E, PTPRU, ITIH3, PCCB

Column: pgen.1009224.s008.xlsx-Table_7-gene; pgen.1009224.s010.xlsx-Table_9-Unnamed_1; pgen.1009224.s009.xlsx-Table_8-exposure
Caption: a multiple-testing corrected threshold (P < 9x10-5, α = 0.05) in the GTEx tissues (**S7 Table**)  Number of different tissues in GTEx version 7 our selected instruments shared gene expression (eQTL) association with.Number of tissues in which gene expression effect was available in GTEx (tssue.count) for our instrument, number of tissues where the gene expression effect passed the Bonferroni correction threshold (P<9x10-5), flag to indicate whether our instrument association was reproduced in GTEx tissue which we defined as Bonferroni significant tissue associations which had the same direction effect as our instrument (reproduce.tissue).(XLSX)  Click here for additional data file
Genes (35): HSD3B7, SLC30A7, PRSS36, FTCDNL1, PTPRU, ACE, GATAD2A, TSPAN14, KCNQ5, CR1, G2E3, PTPN1, MPV17L2, NMB, ZNF646, ZC3H7B, THOC7, SCFD1, PCCB, IQCB1, CLCN3, RHEBL1, RERE, SUOX, CCDC6, FES, GPNMB, GRN, INO80E, ZNF823, TTC34, FURIN, SF3B1, KAT8, STX4

Column: pgen.1009224.s012.xlsx-Table_11-outcome
Caption: reverse direction (from outcome to gene expression) was detected for any of the genes (**S11 Table**)  MR results from our reverse MR conducted between primary outcomes and gene expression in eQTLGen.(XLSX)  Click here for additional data file
Genes (34): STX4, TTC34, RERE, SCFD1, ZNF823, PCCB, MPV17L2, FES, KAT8, FTCDNL1, CCDC6, RHEBL1, INO80E, GATAD2A, CLCN3, CR1, GPNMB, FURIN, PRSS36, SF3B1, PTPN1, NMB, TSPAN14, PTPRU, ZC3H7B, GRN, G2E3, SLC30A7, HSD3B7, THOC7, IQCB1, ZNF646, ACE, KCNQ5

Column: pgen.1009224.s006.xlsx-Table_5-gene; pgen.1009224.s006.xlsx-Table_5-ENSG
Caption: the 47 genes at the P<6x10-6 and another 4 genes at the P<0.05 threshold (**S5 Table**)  MR and colocalization results for the prioritised genes found to be related with other non-brain related traits in our MR-PheWAS.(XLSX)  Click here for additional data file
Genes (21): GATAD2A, HSD3B7, RHEBL1, G2E3, STX4, SCFD1, ZNF646, FURIN, FES, IQCB1, INO80E, TTC34, KAT8, NAT8, CCDC6, ACE, RERE, GRN, TSPAN14, SUOX, MPV17L2

Column: pgen.1009224.s002.xlsx-Table_1-gene
Caption: (0.8%) and 71 (1.4%), respectively, showed opposite directionality of effect relative to our study (**S1 Table**)  Summary association statistics comparison for instruments from our study (AMP-CMC) which had a different direction of gene expression effect to other eQTL datasets (Qi brain eQTL studies and across GTEx version 7 tissues).(XLSX)  Click here for additional data file
Genes (2443): MAP2K2, TMPRSS5, NIP7, MUC6, DENND5B, DCBLD1, XKR6, MRPS27, SCIMP, FAM86B1, SLK, FBN3, MED17, MED16, TRAPPC10, CCSER2, USP36, NTN4, EFCAB5, ITGAV, TSPAN11, CDC25B, DDX59, RWDD4, DEGS2, ZNF845, TRAK2, SFTPA2, DDX51, RAB3B, CLDN4, STK17A, PNKP, OGFOD1, CHCHD6, AGL, OLFML2A, TXLNB, MRPL10, TENM4, SLC25A37, POLR2D, SCN11A, QSOX1, ZMIZ2, IGLON5, CABIN1, PLD6, GLYR1, FANCA, GLB1L2, IFNLR1, MCPH1, GCFC2, ZNF14, ALOX12, WNT5A, SORCS2, PCDHA9, DPY19L1, BAG5, DOP1B, ZNF260, TSTD3P, RUBCNL, TCEA3, CADPS2, FAM153A, MAEL, CD53, SULF1, EOGT, CSTF2T, B4GALNT3, STX16, RMDN1, SIDT1, BOLA3, STX6, HMGCL, CHST3, CSNK1E, TMEM63C, GOPC, PHLDA2, TXN, CNKSR1, KL, DRC1, THG1L, GUF1, MKRN2OS, METTL18, ACYP2, MFSD1, DPP7, KIFBP, DDX27, MRPL37, CLBA1, MATN2, TXNL4B, CDA, LSP1, MCHR1, DIPK1C, CYFIP2, CHSY1, TESC, IFITM1, ADGRE5, PHACTR2, YDJC, FOCAD, NME4, PCNX4, EIF4E3, CCNG2, YIPF1, SRRD, CABYR, CAPN10, LAMA5, WSCD2, KBTBD2, RAB3IP, CIDEA, FXYD1, CMTM6, TDP1, TSPYL5, ITPR2, G6PC3, RECQL, PTK2, DNAJA3, SLC2A5, PARD6G, GPX2, CPNE8, DENND6B, L3MBTL2, N4BP3, DSTYK, ADSS1, PAQR4, COX6A1, ZNF721, CRYBG1, FADS1, INPP1, EVI5L, TST, RHOQ, AHRR, S100A16, IGSF11, TNNC2, KSR2, ZNF264, SRI, CADM2, MICU1, GLT1D1, TNIP2, IL1R1, SLC4A8, RGMB, ORC4, TIFA, CDC42EP3, ARHGAP26, SKIL, MAPK11, DENND2B, ABHD11, ANTXR1, LRP1B, C17orf75, IFITM10, TRIM24, KCNQ2, OLFM2, TGFBI, FBLN5, CAV1, YIPF5, SLC5A9, NUB1, KIF17, BICC1, C4orf50, MRPL43, ALG8, ST3GAL6, THOC6, C1orf52, ZNF347, P2RX6, CASP8, LAMC2, RHBDD1, SIRT3, TMEM135, AKR1C2, GRPEL1, VPS37A, SMIM8, ZNF230, SPPL3, CDC123, DTNBP1, TRPV2, PDE4C, NDN, TARBP1, HAPLN3, TEX30, MRPL23, ERI1, UCP2, WBP2NL, TPD52, SERP1, HELZ, SCUBE2, GFM1, GBGT1, OGN, RHBDF1, ORMDL3, RARRES2, MYOM2, FAM184A, TRPM7, AKR1C1, WASHC2A, SLC25A12, PRDX5, PHETA2, GP6, ZBTB46, LAMB3, CNDP2, ERCC4, STEAP1B, LMBRD1, CP, SLC30A10, RAD18, ZDHHC2, RPH3AL, KIAA0040, TMEM177, SARDH, CHST9, MESD, DCC, SLC4A7, ZNF415, TLR6, TYSND1, EMC2, ZNF805, RNF111, KCNS1, NECAB2, GOLGA8A, ADGRV1, TULP3, GPR83, NUMB, WIPI1, MOB1A, PEX11G, OXGR1, MGST1, ZFP62, PHTF1, PIP5KL1, ADAM19, CYP4A22, ST3GAL4, FAIM, OGFRL1, ETHE1, NEK4, SCIN, DAGLB, CYP17A1, TEK, LIPH, CYB5A, LGALS8, ZFP14, ZNF324B, BAIAP3, MTHFS, PIGC, ANXA11, GCSH, CEP20, HEMK2, ITGB2, SLC16A10, PDE9A, IGFBP7, ZNF697, MEIS1, STK31, ADI1, TMEM50A, FAM184B, TTC28, TMEM179, TYW3, PARP9, APBB1IP, FYTTD1, KDELR2, DGKE, FEM1B, ITGB3BP, ZNF611, ZC3HAV1, PPIL4, PRPSAP2, RALB, PCSK2, POLG, SLC9B1, DPY19L2, ARSI, PKD2L1, XPA, SAMD10, ACTMAP, QSER1, GARNL3, FREM1, HADH, TUBB6, PDC, SRPRB, GPATCH1, DLG4, TCF3, TMX4, CYP2D7, HYKK, CYP4V2, CPNE7, MANBAL, ZNF850, KLB, SRSF9, GPR155, TIMM22, ARHGAP24, CASD1, RBIS, ZNF517, EPHB4, ADARB2, CLDN9, CNTLN, NUP205, FSTL1, SWAP70, OSBP2, GLT8D2, SAPCD2, SDHAF4, SSTR2, CHCHD5, LRFN5, LRP2BP, SFXN4, DAPK2, PRRX1, SNX17, SH3RF1, JHY, RASGEF1B, TMCC3, GALNT16, CAMKK2, DENND1C, GNAQ, WDR5, IFT172, PRSS35, ANKRD42, BBOX1, RGS9BP, SIRT2, TTYH3, MAN2A1, SHF, LRRC75A, UNC79, MYSM1, RAET1E, KAT2B, SLC25A4, ZNF813, RMDN2, CKMT1A, EBF3, ARHGAP42, ZDHHC14, RPP40, DNAJC27, PPIL6, PLA2G7, OSGIN2, RAB5C, LTBP2, SMYD2, CNNM2, C11orf24, FHL3, SPC25, LAYN, KPNA4, MYORG, PXDN, DAW1, NAALAD2, PLS1, SH3D19, POP5, CNGB3, WDR3, TOMM22, MFSD11, MMRN1, FAM131C, POR, ZBTB32, CNOT9, HYCC2, TDRD10, CTU2, ATP5IF1, ZNF74, ASNS, TMEM141, TYK2, FAN1, KLRG1, TINCR, RINL, STIM1, ALOX5, THEMIS2, ARNT, H6PD, PRPH2, TMEM45A, SPARCL1, MFSD12, LRRC1, COQ9, FAM171A1, MICALL1, NIPAL2, CHMP3, PKD1L2, OXTR, EPB41L2, CC2D1B, C8orf58, SYNE2, IRAG1, GHR, XKR9, RPIA, EPHA10, CDKL2, EMB, SMIM7, ZNF410, TOP2B, NT5E, POC1B, YBX2, CCER2, ZNF135, PCDHA7, TXLNA, MVB12A, PRC1, SLC35G2, AMDHD1, UGGT2, CLTCL1, TDO2, MUC4, FAM114A2, NOX4, NMUR2, AIFM2, WBP1L, KRABD5, GPRIN3, LETM2, C18orf32, FHOD3, GSTO2, NDUFAF4, NINL, RPL26L1, BRME1, MCOLN3, PCSK7, TIGD6, CPAP, GPR75, KATNBL1, PITPNC1, UBC, NRG4, PHLDA3, DIS3L2, TNFRSF25, TMEM231, CHLSN, PCM1, RPS25, CKMT2, SLC25A23, ANKRD45, PRKAB1, VN1R1, TAS2R30, RLBP1, GPR161, ADH5, SOHLH1, TMEM86B, PTPRH, KIF24, RILPL2, SANBR, SLC15A3, WNT2B, GLTP, PLPP3, ARHGEF37, MTERF3, SLX9, MOV10L1, TGFA, UBE2Q1, PIGG, AKAP13, DEAF1, ABCC8, GALNT1, KCNK3, CDH6, SMTNL1, AARS1, ZNF83, ANKRD27, MIB1, FOXP4, PACC1, AGO2, DNER, ADAM12, ARPIN, MYLK, MRPS22, MTDH, ADAMTS3, CZIB, VPS53, PLEKHB1, SLC26A11, SMG1, GFPT1, C4orf33, EPS8L2, DCUN1D2, RSPH14, VPS26A, ST3GAL1, UMPS, NDUFA9, MTG2, PPWD1, RND3, LRRC63, CDHR5, FBXO15, GNL2, ZNF800, GSTZ1, ASF1A, MDFIC, PLCXD3, ADAM10, LPCAT2, AQP5, NPLOC4, ROR2, AMFR, PAXX, CTTNBP2NL, ITGA8, KBTBD12, CHI3L1, DLK2, GPX3, NEGR1, HSPBAP1, FKBP15, SNAPC1, SPON2, MYO6, GCLM, KIAA0930, ENTPD1, RAB36, ACER3, HERC6, KCTD9, PDZRN4, NAPB, BEST1, PRDM4, VPS39, HRNR, REX1BD, DHRS1, TNK1, LCN15, ADAMTSL3, NKAIN3, PGPEP1, LONP2, KLK7, SLC12A6, CDKN2A, MIA2, DYRK4, AFF3, MTRR, TIMM23B, ELAC2, APCDD1, MAPKBP1, NFIL3, LRRC37B, CA12, ZNF443, ZNF808, BBS10, MXRA8, TIMCC, FEM1A, CAMTA1, MTCL2, MPP7, PDE1B, IPMK, ZNF680, KCNK7, CCT8, RABEP1, EHD3, PTPN5, ZNF324, CHRNA4, LRIG3, OSCP1, CCNJL, TCTN3, SLC35B3, HSD3B7, PTCHD4, WLS, ZNF438, PLEKHA5, VTA1, SCN9A, LRP6, SEMA3C, TEX29, RSPO2, PIWIL4, LYAR, EGLN1, ARFRP1, PDLIM2, POMT2, ZIC4, UGP2, FAM222B, MYRFL, GINS1, LNPK, STAU1, PLCB3, ELMO2, ANKRD53, PDGFRL, EEA1, RPS6KC1, COPE, TPPP, ZNF696, ALDH4A1, SLC13A5, COL13A1, PEF1, TBC1D1, CIMIP5, CTSC, PRSS36, GNA12, SHMT1, CCDC125, TRIM25, GCLC, AIRE, HPS1, CERKL, MISP3, CDKN2D, FBXO7, E2F1, SLC25A41, SYCE2, ASB2, SIGLEC10, RAD9A, HS3ST5, DNAJC16, SUSD4, HSPB7, CBS, MRPL35, CHFR, SSR3, CEP78, EIF2B1, CD300A, ZNF552, LIME1, FER1L6, TTC1, HLTF, CTC1, TPD52L2, ZFP82, DBI, CHMP7, PCBP3, PDE5A, KCNJ14, PLTP, SPOUT1, ATP5MK, SLN, P2RX7, CELA2B, ITGA9, TTLL12, HMGCS1, CEP83, SLC7A2, DNAH9, TM7SF3, SH3PXD2B, SLC30A9, CHTF18, ZNF544, HAS1, SNX33, MRPL28, ARPC5L, PLOD2, ADAR, DCAF17, BAIAP2, BOC, SLC13A3, SIGIRR, SLC22A3, ART3, IFT38, TRMT9B, TSKU, PSMF1, LRRK2, ZNF774, DYDC2, NICN1, CDAN1, HTR5A, FKTN, SLC2A9, MYLK4, HBS1L, LY6H, CCDC50, AP4M1, TUBA1C, RBM43, BAZ1A, CILK1, PANK2, WDHD1, GTF3C4, DIAPH3, ZNF557, BMP8B, PCDHB9, MED8, BMS1, TIE1, SEZ6L2, REPIN1, NFKBIZ, AGT, BRD3OS, SLC39A4, PTPN14, MGST2, NCAPD2, GOT2, NTAN1, TMEM106C, BRIP1, WNT7A, FAH, CCDC149, C2orf92, ATP8B4, SH3GL2, UTP25, VPS33A, ZNF44, PNLDC1, ASNSD1, SLC2A12, PLPP5, SRP72, KCTD6, TFIP11, VIPR1, GUCA1B, PRKCD, PAH, IL12RB2, METTL25, DIPK1A, APLNR, ACADVL, HIP1R, SYK, ATMIN, LCN12, THEM6, NRF1, ITPK1, THBS2, COL23A1, POLR3D, NDUFS8, RBP1, DRD2, ALDH1A2, SLC13A4, ADAMTS18, HHIPL1, VWDE, NR1H3, GALM, SLC35D4, TBCK, BCDIN3D, LINS1, NTSR2, KLHL41, NRIP2, JRK, ARL14EP, TATDN2, CNOT7, PNPLA2, GREM2, VHL, INIP, DBNDD1, TRIM65, BST2, ADCY7, ANKRD31, NPAP1, YES1, ENTPD5, ADAMTS19, LKAAEAR1, CDKN2B, FBXO22, TRABD, GOLGA7, USP53, CDADC1, TMEM260, CHCHD2, ELMOD2, TNS3, FAM110C, CA13, PLEKHG5, CENPE, MORN1, TRAF4, PRKAB2, NDUFS2, JOSD1, ITGB4, OTOS, SLCO4C1, ST6GAL2, LAP3, PPM1M, IRAK1BP1, UBE2I, RAB3IL1, ESR1, GLRB, LYPD5, ALDH3A2, AZIN2, CFAP410, RPL14, LRRC46, SGIP1, SOAT1, ATP7B, PLA2G5, MKLN1, ZFYVE19, ACSL5, SPTBN4, KIF20B, ELOVL5, NBAS, CD55, IFNGR1, CCNO, LGI4, LYST, DNALI1, PCP4, CEP89, BBS1, ADAMTS2, VILL, MCM3, NDST3, ETAA1, MRPS18C, PPP1R7, ROBO3, TMED8, PM20D1, ZSWIM3, SSH2, SH3TC2, PDSS1, NEU3, TSPO, SNX24, LDLRAD3, STARD5, AP2B1, NDUFAF8, IL34, CYB5R5, COQ3, KIRREL3, PLXDC1, ELP5, IL36R, HSD17B6, LIAS, ARHGAP27, HAP1, AMY2B, UTP18, CD274, GATB, SMPD4, SYPL2, UCHL3, SIPA1L1, CASKIN2, DUOX1, ZNF134, NES, KLHL5, SEC63, SIN3B, RAD51B, LILRB1, GNB5, RNF169, ATP5MC1, DNASE1, ZC3H12D, EFHD1, PRODH, CORO2A, RABGEF1, THBS4, KIAA1671, CRADD, NMB, SPEF1, TNFAIP2, SIDT2, BMPER, KCNC4, HTATIP2, VPS41, SEC22C, ZNF45, SUPV3L1, MCF2L, KLHDC10, HACL2, PIGF, DSE, PTPRN2, SRSF10, C12orf75, THUMPD1, ECHDC2, ZBED3, STMN4, RERE, IRAG2, BDKRB2, ERICH1, GPR135, ABCA4, TLR1, SNAP23, PKN3, TTC23, ATAD1, NLRP1, SSR1, VIT, COL6A1, SLC36A1, ZNF69, GOLGA8H, ZNF738, DPM2, BCR, EPSTI1, ENPP4, PRDM2, SMCO4, PLEKHH3, DCHS2, AUH, MRPL51, CNOT8, KDM5B, VIPR2, DOK7, SCO1, EZH2, PCNT, UFL1, ZNF646, RASGRP3, LACC1, PCOLCE2, THNSL1, DNAJC6, ATG7, PWP2, GRK4, SLC1A6, SYMPK, KCNH6, MX2, PNMA8B, GLCE, DFFB, GNA14, LRMDA, IFT27, RHOBTB1, IL27RA, UBQLN1, IGFALS, ADTRP, TULP4, RASSF4, TC2N, AKIP1, ACADSB, OMA1, MICU2, REXO2, UBA6, KCTD10, ZMPSTE24, LIAT1, NKIRAS2, S100A1, MDN1, DNAAF9, ZNF573, CCDC6, KCNK6, SMC2, RPS6KA2, ANKRD10, GNG10, ZNF615, SYNJ2, ANGEL1, ZNF148, PATJ, TTLL7, MTURN, CLDN18, PIWIL2, DCT, PBX3, SUSD5, FGF1, ZNF641, SPMIP5, RHBDL3, INTS10, ZFYVE27, PCYT1A, PANX1, GALC, TUFT1, CBR1, ZFPM1, SERPINF1, XAF1, TMCC2, ACSL1, CCDC157, TKT, CFAP300, PKDCC, GGPS1, UQCRH, TP53I3, TLE2, HPGD, LLGL2, FAM167A, IL18, ZFR2, CCDC102A, CFAP57, PLEKHA2, FANCG, STXBP6, DACT1, ENTPD7, ACY3, TMEM132E, ZFP69, ABHD15, CCDC170, B3GNT5, TTC39B, COG4, YWHAB, MTMR7, KCNN4, MRO, RAB17, MADCAM1, ZNG1B, ATG14, SNCG, NAV2, CFAP69, SLCO1C1, COBLL1, MAPKAPK5, HSPA13, REPS1, CD4, EXTL2, ZNF816, FANK1, MEPCE, LRRC56, AEN, ARPC5, LNPEP, AVPI1, ICA1L, TXNDC11, S100A10, IDH3A, RNH1, RELL1, WDR73, DCAF4, CDC14B, ELMOD1, XXYLT1, NFATC1, L2HGDH, RCBTB1, CASZ1, TIMP4, CFAP61, NPRL3, TCAIM, STPG1, RPLP2, PPFIBP1, COL12A1, KCTD15, TRIM35, TSFM, TRAPPC5, ZMAT3, FAM180B, ZCWPW1, ZNF484, SLAIN2, GGT7, LRPAP1, TNNT1, CUL9, MAPK13, MSANTD4, TIAM2, C3orf52, CMC2, COL6A2, GYPE, MATCAP1, CTSH, SNRPN, ITGA3, RFWD3, ZNF200, WNT5B, FAM89A, ADCY4, PHLDB3, KCNIP1, PDLIM5, CCDC183, ZCCHC2, SELENOT, SLAMF8, YIPF7, STXBP4, H2AZ2, PIF1, ASB1, TMEM120A, NIN, DYNLL2, HLCS, ZNF273, ERGIC3, CCDC69, ZNF677, ACVR2B, CLN6, ATAD3A, MAGI3, ANKDD1A, GRID2IP, KLHL35, WWP2, ATP8B1, MYO7B, PRSS3, SLC22A14, AKAP11, OPN4, WDR75, BEND4, GLRX, NUBP2, MTPAP, TEAD2, RAB3D, ALDH2, CD46, HDAC2, ESYT3, RAP1A, ESD, STEAP1, TMBIM4, POMGNT2, ZNF607, TMEM38A, TRIM7, DNAH14, POLQ, TMEM176B, ALKBH8, TMEM14C, RAI14, CPS1, LASP1NB, CARHSP1, SVEP1, GHRL, SLC16A13, HACD4, CCBE1, TPBG, DENND4C, ISG20, KCNJ11, MREG, ZNF839, BCAS4, ZNF497, RUFY1, NUCB1, ITGA6, PABPC1L, TPH1, TRIM72, BATF3, PRR13, SHD, MRPS10, CD38, ADCK2, MSC, GPR85, DRC4, EML6, RBM20, KLK14, C1RL, AP4E1, RASGEF1C, ALG6, PLD5, PLAAT1, AKIRIN1, SFRP1, DEPTOR, ZNF773, PP2D1, DEF8, CPNE2, TDRD6, MAP3K5, MLKL, CRPPA, ZNF268, ATG16L1, BTNL9, DIMT1, RNASET2, DUSP16, GTPBP8, FAS, ERVK3-1, RPA1, ATM, FFAR4, CFAP97, CPQ, GATC, C1QTNF1, FTCD, F5, C16orf95, AGPAT4, FBXO38, PXMP2, MKKS, SCFD1, CYP2R1, RGS12, FHIP1A, TBCA, PPP2R5A, C19orf47, LRRFIP2, TTC17, STAT6, CPLANE2, APMAP, SLC47A2, ANXA3, SNIP1, KRT31, CMPK1, ABO, EFEMP1, NANOS1, TPRG1L, NDUFAF7, PFKL, RNF14, ZNF283, FUT1, GREM1, SLC9A8, RAD1, SYT10, SUPT5H, ZNF254, ADA2, CMKLR1, COCH, HTR3B, ZNF85, ABCA5, CHRNB2, C9orf40, WDR62, EYA4, ABCA8, EPHB2, ZC2HC1C, DNAH5, CHST8, SHISA4, ZNF676, PDXDC1, ARMC3, FBF1, SUDS3, PRKCB, PSMG1, COL18A1, FUT9, SGSH, NBEAL2, OPA3, SDHC, FURIN, RFLNB, WBP2, MEPE, LRRC69, TUB, AKR7L, SLC35E2B, ANO10, MAGI2, SKAP2, ZNF846, KCNIP3, LRP4, ADAMTS7, ZNF669, RNF8, MPI, TPPP3, TPD52L1, STK10, PKIB, SLC12A9, ERCC1, ACOT11, GATAD2B, NCR3LG1, ZFP90, HSPBP1, METTL21A, SPATA33, STEAP2, ZNF286A, GALT, TMA7, CFAP418, LIG4, CASQ1, QTMAN, COPB2, EYA1, GNPDA1, ATP13A5, PSMD13, ARHGEF40, ACSS2, EIF2AK3, WDR86, GALNT18, EBPL, PARVA, DNAL1, TASOR2, SLC2A4, GJC1, TLCD2, SLC25A24, DYNLT1, KIAA1755, TBC1D7, MGST3, CDIP1, SMYD4, PSMD5, OGFOD2, CAP1, ZFP41, WIPF3, KIF25, RNF216, PYROXD1, TRIM55, COQ8A, ZSWIM7, FREM2, PDE8A, CCDC74A, DBNL, ENHO, CCDC175, TUNAR, STARD3NL, CYP2J2, LPAR3, TMC5, DCLK2, DCLRE1C, ADAM7, SPEF2, HTR1F, PROM1, C1R, ZNF718, PTPRJ, DDHD1, CLCA4, TAFA1, U2AF1, OSBPL3, CTBS, TENT4A, LMO7, TJP3, ABRAXAS1, SLC35D1, AK1, HRAS, CIPC, PYDC1, TRIM2, ZNF329, RBCK1, USP40, NEDD4, GNL3, SNTG2, LRP2, COMTD1, CAPZB, LUZP1, C7orf25, S100B, MAMDC2, TAX1BP1, ERCC8, INAFM2, PPP4R1, TPST2, ASS1, CCDC74B, B4GALT5, CDH1, OBSCN, SMG6, TMEM165, FAM8A1, ALOX5AP, MED25, CARS2, MYOZ3, SRRM3, ZNF639, VPS13D, PAWR, ZNF100, GABPB1, CCDC88C, MTMR6, ZNF770, ZNF160, HKDC1, CD59, MAP3K2, NOS2, NAPG, KCNH5, TP53BP2, PAPSS1, RARS1, MGAT3, ZSCAN29, DISC1, THOC7, BMPR1B, GNG4, SLF1, KDM6B, SLC43A1, NDST1, ZNF793, RASIP1, EXOC8, IL17RA, TOP1MT, LETMD1, RBM18, FIBIN, ZNF772, TAL1, ZNF728, HHAT, ZNF440, NKD2, PYROXD2, PIGQ, TXNL4A, DNAH7, DR1, KIAA2012, MAPK15, LRRC8B, C3orf49, SLC27A6, BCAT1, PTGIS, UBXN11, CLCN3, SLC25A15, PLEKHH2, PCP4L1, CTNNB1, REEP1, PRLR, EIF4EBP1, CCDC3, PCDHA2, SLC29A3, PDK2, MRPL19, WNT2, POU6F2, ATP5F1B, NOSTRIN, IL17RE, STAP2, PDE3B, KIF27, ASAP2, NAA16, SLC37A1, SGO2, CAMK1G, MICAL3, SYN3, APTX, MTCH2, XYLT2, AGMAT, ZBTB49, NT5C3B, SLC9D1, FBXO25, PPP2R5C, ENOSF1, FAM227A, POLR3G, CAMK4, ZNF33B, IRF5, TPRKB, KRI1, SH2B2, CPNE4, ADAM9, HINT3, SCAP, B3GAT2, NHLH2, GALNT9, TMEM229A, CPM, DNMT3B, STON1, CALML4, DAP, PTPN13, ACBD3, MEIS3, GASK1B, MCCC2, IFNAR2, GFOD2, TRAF1, HOPX, ZNF28, DNAI3, SH3RF3, RGR, NUP93, ODR4, ADCY3, GALNT7, METTL15, KANK3, COMMD5, GAREM1, NEK1, ARHGEF16, DENND4A, ACSS1, ARAP1, CEP126, LARP7, CERS4, HIBADH, PRKG2, GPC5, FBXO32, RASA3, TUBG2, BLOC1S2, SEMA6C, PI16, TECPR1, ANGPTL7, ST6GALNAC2, DENND10, SLC20A1, ZNF543, PCYOX1L, CRAT, MIDEAS, ATP9B, CSRP2, SCRG1, SELENBP1, MMAB, URB1, PPP6R2, HYCC1, CEMIP, MYH3, MOB3C, LIPG, BLVRA, TWSG1, ACKR2, DDX49, CERK, NGRN, IMPA2, NPAT, PCARE, AFMID, DACT2, CDKL1, KPNA1, PHLPP2, KIAA1328, HTRA1, SLC66A2, NBL1, LYPD6B, ELOVL2, MFGE8, ITPRIP, TMPRSS9, CYB5R2, POLR2I, PCDHGA1, CTSA, WDR91, GET1, DENND2A, ECE1, MFN2, PRPF6, LRRCC1, KSR1, CNTNAP4, TRIM14, ALDH1L2, ZNF175, HEY2, CCDC57, SV2C, STK33, PLEKHA1, NDUFAF2, TMEM26, RIF1, BEST3, CEP57, TBX6, CDK5RAP2, ZDHHC13, PPA2, PLEKHD1, STIM2, CDH3, RASSF7, PMVK, FOXK2, EXPH5, EFR3A, ARPC3, VPS11, RPUSD2, WRNIP1, KCTD20, BMP4, ANKRD30B, SERPINB1, TNFRSF11B, DCP2, MMD, MPHOSPH10, KCNN3, FAM86B2, LMO1, HMBOX1, NDUFAF1, NELL1, DISP3, PSMA7, GATAD2A, SHCBP1, STAM2, CDHR2, VTN, ARHGEF19, CD36, OSBPL11, SLIT2, KIAA1549, RMND1, ING5, ZNF597, DDAH1, RGS6, ZAP70, CTXND1, ACOT1, METTL13, CNPPD1, ARRDC2, ZNF251, KCTD17, TNC, TRPM3, PTPN21, CCAR2, DCLRE1A, UQCRFS1, ARF4, OCLN, TRIM47, PXN, FLG, ARSB, ARHGAP25, ZCWPW2, PLK2, ANKRD16, LCA5L, SLC28A2, TAS2R31, ECM2, ALX4, THPO, ATP6V0E2, KCNE3, PLG, ZNF493, RAB27A, DBF4B, LMF2, SCART1, SH3BGR, MSH3, CD164, SPATA13, ANKRD62, EBNA1BP2, DDX18, RAB40C, CARMIL3, SDCBP2, ABLIM3, CDH23, ALPL, NR3C1, ACSM5, TFPI, DOCK8, GDPD5, MTFR1, EFNA1, PHACTR4, ZBTB24, ZHX2, FEZ2, NAXD, SCARB2, CHL1, NCOA7, CFAP46, ZC3H7B, ALPK1, SULT4A1, PKP1, KREMEN1, TIGD4, TAS2R46, LEMD3, ROGDI, RDH11, DCAF7, ABHD8, PYGM, DNMBP, TSPAN18, ANKRD26, GATD1, TMEM44, FAM163A, CALN1, ACOT6, TFAM, ZFYVE1, TRMT6, PTGER3, ACO1, CCDC110, HMGXB3, NQO2, JUP, OLFM3, ZNF439, TMEM167A, NOS1, CACNB3, DHODH, GUCD1, HPR, CTSF, SLC35C1, MUC20, SLC38A9, NTM, FZD3, RBPMS2, ECM1, MUC3A, SOSTDC1, FHL2, NUP50, PTPRU, RNF4, DMAC2, SLC37A2, PRKAG2, PCSK4, SYT17, COG6, FUT2, EIF4E, COG3, FASTKD2, FRRS1L, SLC11A1, FBXO9, BCHE, EPG5, NEB, CA3, MRPL48, PKD2, LPIN1, RMI1, TUBE1, IQANK1, ZNF300, DNAJA4, QRSL1, CD83, ACADM, ITIH2, PRIMA1, SAMD5, FAM221A, TAS2R10, NPHP4, ZNF736, LRWD1, LAPTM4B, DECR2, SNTB2, TNFSF18, RHOV, PARP1, MLH3, EDN3, TACC3, ATP2B4, ANKRD9, CAND1, WIPF1, LTBP1, TBC1D2, IL17RC, CD82, ATOSA, ZNF396, KATNAL1, GNA15, CRHR1, ALAD, SYS1, CLEC4A, SAYSD1, ABCC4, SEC14L2, EEF2K, SNRPB2, HOGA1, PSD4, MIA3, SLC1A7, NDRG1, GLT8D1, SEMA3F, ARFGAP3, NAA25, MAMSTR, SLC27A1, ERVH48-1, CYP1B1, ZDHHC24, IFT57, TFB1M, ETFA, SPX, CCDC92, REXO4, CLIP4, CC2D2A, TECPR2, EHD4, FBXO27, TRAM2, GRIN2A, CEP128, GLCCI1, DMKN, SPTBN1, FAM177A1, RPP30, TRABD2A, FAM178B, DENND3, PDIA4, TSPAN33, LSM6, HINFP, FRAT1, PAG1, STX4, CBY1, YEATS4, CCS, PTPRS, TSPAN14, CARD9, ANXA2, SLC38A11, FLG2, COPA, EYA3, MOXD1, ADAM32, BHMT, NIPAL1, PSEN2, UNC5D, POMZP3, S100A13, SULT1A1, C6orf89, COL14A1, ARHGAP29, LCN8, SOD3, EXO1, TRIP13, EIF2AK1, GPSM2, PCK2, POLE, POLE2, YJU2, AKR1B1, ZNF880, KCNMB4, NTSR1, POLR3F, SLC41A3, FCRLB, GSDME, PYGB, PAQR8, PPP1R21, RGS14, CACNA1B, RRP1B, PWWP2B, DNTTIP2, SLC27A2, POLR3K, SYNE3, SLC51A, SEC14L5, MTIF3, PTGR1, EDEM2, CLGN, FGL1, CAB39L, CLIC5, IL18R1, ALDH9A1, MT1X, RSPH1, GRB14, TRAF3IP2, LMF1, CRISPLD2, XBP1, TRPV1, AKAP8, ADCY10, EVPL, TMEM63A, AASDH, LINGO1, SYNM, SLC66A1, WDR97, TMEM65, SFXN5, TGFBR3, OSCAR, GFRA1, CTSK, B4GALNT4, ZNF600, CHADL, CREBL2, NADSYN1, PCDHB3, OR14I1, STAG3, C15orf61, MPZL1, PISD, ACADS, RAD51C, CPLANE1, YOD1, ANXA9, XRCC1, GMIP, HHATL, TMEM163, KLHL29, ZNF419, ZDHHC11, PITPNM3, MSR1, CARD8, PPP2R3C, NADK2, ZNF623, SMIM45, CCDC127, AARS2, BCAP29, AGGF1, SYCP3, YPEL1, SLC4A11, TNFSF12, ADPRHL1, SLC14A1, ZNF155, TMC6, RNF215, SDF4, SLC15A2, CRCP, LARP1B, CHST12, SNRNP27, KCNB1, MINDY2, TGM1, ABI2, NAP1L1, PI4K2B, LARP6, ADRA1A, STEAP3, RIOK1, AQP3, SLC35A1, TM2D3, AKAP1, OTUD7A, NT5DC3, ATP6V1C2, RSBN1L, INAFM1, VPS36, PIK3CD, FXYD5, SGMS1, BSPRY, BAALC, KREMEN2, MR1, SAV1, ADAM17, JARID2, FBLN1, RPL13, ATXN3, TXNDC15, LRRC23, ENDOD1, EMILIN2, USO1, PAX8, PERP, IL32, FAM151A, MOB3B, CYB5R1, FAAP100, HNRNPA1L2, CD276, AMACR, MARK3, LRRC8C, NPEPL1, HEXB, ECE2, NKIRAS1, UBE3D, RSAD1, PPFIBP2, SLITRK5, CHRM5, COA8, SUCLG1, MIIP, KIF21B, SMTN, ADAMTSL2, CALCOCO2, TIMM10, IL33R, PLCH1, BCL2L13, ACP7, RNF185, CCDC200, B3GNT4, MTHFD2, PDCD6IP, MICAL1, TRANK1, PPM1A, SNAI3, RPRML, PLCD4, SLC25A39, OPA1, NPDC1, TEX15, SESTD1, ENTPD3, COX7A1, VSTM2L, PTPN2, WASF3, TYRP1, DMTN, HS3ST3B1, LIMS1, GSKIP, ZNF98, FZD6, USP22, GPC1, CTDNEP1, RTL6, B3GALNT2, FRAS1, GLB1, FAM53B, SLC12A8, PGAP6, TTLL6, LRRC2, AQP7, EPB41L4A, NCAM1, DHRS4L2, ZNF524, HAAO, SLC7A11, FBXO42, MTR, DOC2B, ZNF233, COX11, POLR3E, FBLN7, METTL22, ASAP3, APOL2, PDE6B, PSMB1, DSCC1, COL21A1, MED24, MCM9, NYNRIN, RIIAD1, ABCC9, TUT7, AKTIP, KCTD21, CRBN, CCDC93, FRK, AP2A2, RBM19, WFDC1, HDDC2, HIGD1B, ZNF701, LRRC43, CAPN5, ACTR1B, QPRT, GAR1, BIVM, CR1, CFH, VWA5A, ZSWIM5, B3GLCT, PRR4, GNMT, MCMBP, IPO9, SPA17, ANKRD29, ITIH3, ENDOV, LYNX1, ARMC9, CHURC1, UAP1L1, USP14, BLVRB, NUPR2, MEIOB, BCAN, TESK2, GSTM4, HOMER2, ACSS3, PIAS4, ZNF101, SYT5, CHST10, CCDC25, IFT25, SDC4, CRACD, FDFT1, MIER2, PPP4R4, AXIN1, CFAP251, MXRA7, ACTL6A, OSTF1, ASB8, RIN1, NTPCR, ACAP1, MVK, PUS1, SHOC1, PECR, PDPK1, BICD2, APIP, TMEM140, THAP4, TRIM73
